Paper: PMC4094028
Source: Rummagene, which extracts columns of genes from supplementary tables. Genes are given as human symbols even where the study used another organism, and not in the table's order.

Column: v1.xml-Table_2-G-type
Genes (5): PRB3, BAG6, GPANK1, C6orf47, CLIC1
